Source: Rummagene, which extracts columns of genes from supplementary tables. Genes are given as human symbols even where the study used another organism, and not in the table's order.

Genes (11): HNRNPC, METTL14, METTL16, METTL3, RBM15, RBM15B, VIRMA, YTHDC1, YTHDF1, YTHDF2, YTHDF3
Column: medscimonit-26-e919644.nxml--Group
Caption: Information on antibodies used in this studyWTAP1: 2001: 500ALKBH5HNRNPA2B1

Paper: PMC7049251
